Paper: PMC8754090
Source: Rummagene, which extracts columns of genes from supplementary tables. Genes are given as human symbols even where the study used another organism, and not in the table's order.

Column: msse-54-232.nxml--Gene_Name_STRING_Analysis
Caption: exercise was performed. The OPLS-DA model postexercise had one PC, two OC, R2 = 0.7**4**  Significant proteins group differences between FM and CON after exerciseMYL9PARVBLTFCOL1A2COL3A1COL1A1ZFHX3TUBBHBG1KRT86SPARCL1AGTNPC1L1—PTPRJRRP1IGFBP3BASP1KHSRPCETPECM1SSX2IPCOLEC11SEPP1SEMA6APSG9RARRES2LRP1
Genes (27): COL1A1 RRP1 PTPRJ COLEC11 SSX2IP KHSRP ECM1 PARVB HBG1 CETP IGFBP3 NPC1L1 TUBB LRP1 BASP1 KRT86 AGT SELENOP MYL9 SPARCL1 COL3A1 COL1A2 RARRES2 ZFHX3 PSG9 SEMA6A LTF

Column: msse-54-232.nxml--Protein_Name_in_MVDA_Models
Genes (16): PTPRJ SSX2IP MYL9 ZFHX3 KRT86 KHSRP LRP1 SELENOP IGFBP3 BASP1 ECM1 PARVB RRP1 CETP HBG1 PSG9
